Paper: PMC11502937
Gene lists read by software from the paper's tables and supplementary files (Rummagene). Names were converted to human gene symbols, whatever the organism studied; row order is not kept.

Column: CTS-17-e70019.nxml-TABLE_1-Gene; CTS-17-e70019.nxml-TABLE_2-Gene
Genes (26): CYP17A1, CYP19A1, CYP1A1, CYP1B1, CYP26A1, CYP2F1, CYP2R1, CYP2S1, CYP2W1, CYP3A43, CYP4A11, CYP4A22, CYP4B1, GSTM1, IFNL3, NAT1, POR, SLC15A2, SLC22A2, SLCO1B3, SLCO2B1, TBXAS1, UGT2B15, UGT2B17, UGT2B7, XPC

Column: CTS-17-e70019.nxml-TABLE_3-Gene
Genes (20): CYP17A1, CYP1A1, CYP1B1, CYP2F1, CYP2R1, CYP3A43, CYP4A11, CYP4B1, IFNL3, NAT1, POR, SLC15A2, SLC22A2, SLCO1B1, SLCO2B1, TBXAS1, UGT2B15, UGT2B17, UGT2B7, XPC

Column: CTS-17-e70019-s001.docx-0-Gene
Genes (23): CYP17A1, CYP19A1, CYP1A1, CYP1B1, CYP2F1, CYP2S1, CYP2W1, CYP3A43, CYP3A7, CYP4A11, CYP4A22, CYP4B1, GSTM1, NAT1, POR, SLC15A2, SLC22A2, SLCO1B3, SLCO2B1, TBXAS1, UGT2B15, UGT2B7, XPC

Column: CTS-17-e70019-s001.docx-1-Genes
Genes (23): CYP17A1, CYP19A1, CYP1A1, CYP1B1, CYP26A1, CYP2F1, CYP2R1, CYP2S1, CYP2W1, CYP4A11, CYP4A22, CYP4B1, GSTM1, IFNL3, NAT1, SLC15A2, SLC22A2, SLCO2B1, TBXAS1, UGT2B15, UGT2B17, UGT2B7, XPC

Column: CTS-17-e70019-s001.docx-2-Gene
Genes (25): CYP1A1, CYP1B1, CYP26A1, CYP2E1, CYP2F1, CYP2J2, CYP2R1, CYP2W1, CYP3A43, CYP4A11, CYP4A22, CYP4B1, GSTM1, IFNL3, NAT1, POR, RYR1, SLC15A2, SLC22A2, SLCO2B1, TBXAS1, UGT2B15, UGT2B17, UGT2B7, XPC
